Paper: PMC8825476
Gene lists read by software from the paper's tables and supplementary files (Rummagene). Names were converted to human gene symbols, whatever the organism studied; row order is not kept.

Column: fonc-11-801851.nxml--Unnamed_1
Caption: the second contains 6 cross-references and the cytoplasmic markers, namely κ,λ lights chains ( **Table 1**)  Euroflow antibody markers used in the 2 tube approachTube 2CD138CD38CD19CD45CyIgκCD56CD27CyIgλ
Genes (6): CD19, CD27, SDC1, CD38, PTPRC, NCAM1
